Paper: PMC3746253
Gene lists read by software from the paper's tables and supplementary files (Rummagene). Names were converted to human gene symbols, whatever the organism studied; row order is not kept.

Column: ejhg2012277a.nxml--Unnamed_2; ejhg2012277a.nxml--Unnamed_1
Caption: significantly between the combined data sets of Caucasians and Asians (Fisher's exact test P-value<10−10, **Table 2**)  Comparisons of RAFs, effect sizes and PAR% between Caucasians and AsiansLocusRASGRP3TNIP1IKZF17q11.23LRRC18-WDFY4ETS1SLC15A416p11.2
Genes (5): TNIP1, ETS1, RASGRP3, SLC15A4, IKZF1
